Source: Rummagene, which extracts columns of genes from supplementary tables. Genes are given as human symbols even where the study used another organism, and not in the table's order.

Genes (6): ALK BRAF EGFR MET RET ROS1
Column: Table_1.DOCX-0-Unnamed_0; Table_1.DOCX-3-Type_of_treatment
Caption: the accuracy of the tests (sensitivity and specificity) were obtained from public sources; see **Supplementary Tables 1**  Click here for additional data file

Paper: PMC9986274
